Source: Rummagene, which extracts columns of genes from supplementary tables. Genes are given as human symbols even where the study used another organism, and not in the table's order.

Genes (12): BIRC3, CD8A, CD8B, CXCL10, GAPDH, IFNB1, IFNG, IL6, IRF7, MAGEA1, MAGEA3, RIPK3
Column: crc-23-0415-s02.docx-0-Gene

Paper: PMC11155518
